Paper: PMC7939089
Gene lists read by software from the paper's tables and supplementary files (Rummagene). Names were converted to human gene symbols, whatever the organism studied; row order is not kept.

Column: ns-JN-RM-1946-20-s04.docx-0-Symbol
Genes (72): PSEN2 LRRK2 TXNRD2 NDUFB11 FIS1 ATP5F1D ATP5MC1 NDUFV1 COXFA4 SDHD NDUFA6 UQCR10 ATP5PD NDUFS2 ATP5PB NDUFAB1 NDUFB7 GPX4 MAPK8 HSD17B10 SURF1 COX4I2 NDUFA2 NDUFB4 SDHC NDUFB10 PRDX5 CYC1 NDUFB5 SDHB UQCR11 NDUFA9 NDUFS3 NDUFA5 COX7A2 UQCRQ NDUFA13 ATP5MC3 NDUFA8 ATP5F1B COX6B1 PARK7 NDUFS7 PRDX3 COX5A COX7B NDUFA3 NDUFV3 ATP5PO ATP5MF NDUFA7 RHOT2 COX7A1 VDAC3 NDUFB8 ATP5F1C COX8A COX6A1 UQCRB TXN2 ATP5PF NDUFA10 UQCRFS1 COX4I1 UQCRC1 HTRA2 NDUFA1 NDUFS8 NDUFS4 NDUFA12 NDUFB9 NDUFB3

Column: ns-JN-RM-1946-20-s04.docx-1-Symbol
Genes (7): GRIN2B GRIA2 SLC1A6 GRM5 GRIN2A HOMER2 CAMK4

Column: ns-JN-RM-1946-20-s04.docx-2-Symbol
Genes (129): RPL21 PSMA7 NDUFB5 UQCRHL NDUFA6 ATP6V1G2 ATP5PF NDUFB10 RPS10 PSMD4 SEM1 PSMD8 NCAM2 UQCRB PSMB1 COX5A NDUFB4 UQCRQ ATP6V1G1 BSG RPL41 ATP6V1E1 UQCRC1 BAD ATP5F1D IFI16 RPS6 CYC1 RPL18 NDUFA9 RPS13 PSMB7 ATP5MF NDUFA7 AR NDUFS4 FAU NDUFV1 RPS29 RPL4 RPS8 COX8A RPS9 ATP6V0E2 ATP5F1C NDUFS2 NDUFS7 PSMB4 RPL14 NDUFA8 PPA2 NDUFB3 ATP5MC3 NDUFS3 RPS19 NDUFB7 PSMA5 RPS5 ATP6V0C PRKCA RICTOR ATP5F1B ATP5PB NDUFAB1 RPL10 PSMB6 RPS21 BAX PSMB2 UQCR11 VCAM1 NDUFB9 SDHD PPA1 PTEN RPLP2 COX7A1 ATP6V0D1 POMP ATP5MC1 NDUFA5 PSMD14 SDHB CFLAR NDUFC2 PSMC5 RPL38 UQCRFS1 SDHC NDUFC1 RPL10A NDUFB8 RPL23 RPL8 PSMC1 PSMB5 COX6B1 PSMC4 COXFA4 NDUFA1 NDUFA3 RPS15 NDUFS8 PSME4 COX7A2 PSMC3 NDUFA2 ATP6V0B COX6A1 COX4I2 RPL13A RPL11 MRPL13 ATP5PD PSMD7 COX7B RPL26 NDUFA10 HIF1A RSL24D1 RPLP0 ATP5PO ATP6V1F COX4I1 PSMD13 RPS26 RPL6 UQCR10 NDUFV3

Column: ns-JN-RM-1946-20-s05.docx-0-Symbol
Genes (16): MRAS GRIN2A ROCK2 EPHA5 GNG2 EPHA2 ITGA2 GNAL NGEF GNG13 EPHA6 SRC PAK5 RASD2 EPHB2 KALRN

Column: ns-JN-RM-1946-20-s05.docx-1-Symbol
Genes (7): GRID1 GRIA1 CACNA1S GRIK3 GRIN2A GRIK4 NEFH

Column: ns-JN-RM-1946-20-s06.docx-0-Symbol
Genes (168): MAGI2 HRH1 LARP7 STRN KIF1A INO80C SLC4A7 NDRG1 IRAG1 AARSD1 PPP2R5B RTN4 PLIN1 CEP85 UNC13A ARVCF SRGAP2 ZSWIM8 RAP1GAP2 GRIP1 TRIM32 TSC22D4 DMXL2 ARHGEF33 ARHGAP20 SLC25A46 ARHGAP44 CACNB2 PLPPR4 GORASP2 DENND1A NDRG4 UNC13C COIL HOMER3 AVEN CADPS SRF NEFH BICD2 ABCF1 SHANK3 SPHKAP TBC1D1 SYNE1 NHERF1 MGLL EDC4 SPARCL1 STAC SPATA6 MLC1 SENP7 FRMD4B HELB DENND5A AJM1 INPP1 KRI1 GRM1 DNAJC17 SERBP1 MTMR2 STXBP1 SCCPDH STRN3 S1PR1 OSBP CFL1 HUWE1 USP24 KDM7A SASH1 MAP3K10 LDB1 SH3PXD2B TACC2 UNC79 PREX1 EIF4G1 CNOT12 AP2A1 PABIR1 TJP2 NECAP2 WNK1 TRA2B GJA1 NR3C1 TECR SPECC1 DACT3 USP20 ACSS2 NOP56 CAMK2A APBA1 EHD2 DBN1 SLC6A5 KLC2 JAKMIP3 SLC7A14 RAB3A ARHGAP1 ANO3 DDX21 ACACA POLR2A ATXN2L CDK18 SERINC1 MAPT EIF3J SHISA6 MAP2 LUC7L THRAP3 PTPRZ1 ATG4B AEBP2 PRKAB2 PRKCG PCLO NCAM1 SQSTM1 ADD2 KCTD12 TRIO DLGAP1 SAFB SPEG CPEB3 ENO1 GABBR2 BSN ULK2 DPYSL3 DAGLA HNRNPA2B1 JUN SLCO4A1 ITSN1 ZC3H18 SLC4A4 MAPK8IP3 GJC3 PSD2 LARP1 CEP76 PRKG1 GPM6A MAP7D1 COBLL1 CASP3 MPRIP CBX3 PLP1 CBL SLMAP MATR3 PPP1R7 VIPR2 SHANK1 CHMP7 EPB41L3 RMDN3 CCNL1
